Paper: PMC6723325
Gene lists read by software from the paper's tables and supplementary files (Rummagene). Names were converted to human gene symbols, whatever the organism studied; row order is not kept.

Column: insects-10-00251.nxml--Antennal_Segments
Caption: St, Sst and Scav. The number and distribution of antennal sensilla are summarized in **Table 2**  Number and distribution of antennal sensilla of Megalurothrips usitatus and Thrips palmiScapeTPedicelFlagellumF2F3F4F5F6
Genes (5): F5, F3, F2, ATP5PF, TBXT
